Paper: PMC7005198
Source: Rummagene, which extracts columns of genes from supplementary tables. Genes are given as human symbols even where the study used another organism, and not in the table's order.

Column: fnins-14-00047.nxml--ALS_genes
Caption: DPP6, ELP3, KIFAP3, TBK1, CHCHD10, TUBA4A, CCNF, MATR3, NEK1, C21orf2, ANXA11, and TIA1 (see **Table 1**)  This table lists published genes that have been associated with ALS and highlights the discovery method for each gene as well as the gene functionC9orf72TARDPFUSMATR3TIA1HNRNPA1HNRNPA2/B1EWSR1TAF15ANGSMN1ELP3SETXSPG11APEX1UBQLN2VCPOPTNVAPBTBK1SQSTM1CCNFPFN1TUBA4AKIF5AANXA11NEFHDCTN1PRPHFIG4CFAP410KIFAP3ALS2SIGMAR1SOD1CHCHD10NEK1ATXN2GRNUNC13APLCD1CHMP2BITPR2ARHGEF28DAODPP6VEGFAHFEPON1
Genes (47): HNRNPA1 VAPB TAF15 PRPH EWSR1 FUS PON1 DCTN1 SQSTM1 APEX1 UNC13A VCP FIG4 ELP3 ITPR2 ANXA11 KIFAP3 SPG11 PLCD1 TUBA4A ATXN2 SOD1 MATR3 ARHGEF28 CHCHD10 OPTN NEFH UBQLN2 SIGMAR1 PFN1 SETX ANG C9orf72 HFE DPP6 KIF5A ALS2 DAO NEK1 TIA1 CHMP2B TBK1 CFAP410 GRN VEGFA CCNF SMN1
